Source: Rummagene, which extracts columns of genes from supplementary tables. Genes are given as human symbols even where the study used another organism, and not in the table's order.

Genes (10): ATP5PF F10 F11 F12 F2 F3 F5 F7 F8 F9
Column: molecules-27-01086.nxml--Formulation_Code
Caption: unilamellar vesicles [26]. The same method was adopted to prepare conventional liposomes without PEG (**Table 6**)  Formulation of conventional and stealth liposomes containing camptothecin (CPT)CPT (Conventional liposomes)F2F3F4CPT- PEG2000 (Stealth liposomes)F6F7F8CPT- PEG5000 (Stealth liposomes)F10F11F12

Genes (8): ATP5PF F10 F11 F12 F2 F3 F7 F8
Column: molecules-27-01086.nxml--Drug_Polymer

Paper: PMC8838228
